Source: Rummagene, which extracts columns of genes from supplementary tables. Genes are given as human symbols even where the study used another organism, and not in the table's order.

Genes (47): ASIP, ATP5IF1, BBS5, BCLAF3, C1orf52, CAND2, CASP5, CCDC22, CCDC8, CCDC88B, CCNYL1, CD99L2, CDC7, CENPW, CNTFR, COPE, DES, EBLN2, GALR1, GOLGA8N, ISG20L2, JMJD4, MPG, NDUFB4, NDUFB9, PABPC1, PDF, PIKFYVE, PLEKHB1, POLR2C, PPP1R10, PTH, PYCR1, RBP3, RDM1, RTCB, RTRAF, SF3A1, SLC25A40, SLC35A1, SNAPC3, STX16, TALDO1, TBPL1, TRAPPC1, VASP, ZFP64
Column: 41540_2019_90_MOESM4_ESM.xlsx-BRCA_GeneSets-Unnamed_141
Caption: of the data, the clusters of co-expression (subsequently referred to as modules, Supplemental Table **2**)  Supplemental Table 2

Genes (43): ASXL3, ATRIP, BCAM, BIRC6, C1orf174, CAPN6, CASP8, CCDC50, CCDC61, CCL3L1, CCSER2, CDC20, CEP55, COL4A1, COQ8B, DGAT2, ECE1, GC, GPR20, ITPKB, JTB, MRPL28, NELFB, NOCT, PHKB, PIP4P1, POLG2, PRM3, QRICH2, RAB3A, RDM1, RETREG3, RTL6, SEL1L, SGSM3, SMAP1, SMKR1, SOCS6, SYCP2, TCEAL8, THAP12, VPS53, ZNF217
Column: 41540_2019_90_MOESM4_ESM.xlsx-BRCA_GeneSets-Unnamed_142
Caption: of the data, the clusters of co-expression (subsequently referred to as modules, Supplemental Table **2**)  Supplemental Table 2

Genes (44): ASXL3, ATF7, ATRNL1, BCAR3, BLOC1S2, CAPN11, CASP10, CCDC80, CCDC81, CCL4, CD109, CD59, CDC25A, CEP78, COL4A2, COX6B1, DLK1, ECHDC2, GCNT7, GRIPAP1, GTF2H2C_2, IWS1, KCNK1, MRPS34, NIT2, PABPC3, PHLPP2, PLEKHG3, PPM1D, PRMT7, PROX1, RAB40B, RETREG3, SETD3, SMIM8, SPIRE1, SRPK2, SYNGR3, TCEAL9, TM7SF2, TSLIG2, TTC19, YWHAE, ZNF341
Column: 41540_2019_90_MOESM4_ESM.xlsx-BRCA_GeneSets-Unnamed_143
Caption: of the data, the clusters of co-expression (subsequently referred to as modules, Supplemental Table **2**)  Supplemental Table 2

Genes (45): ATF7, ATG10, ATXN2, BCAS1, BLOC1S5, C2orf69, CAPZA3, CASS4, CCDC85A, CCDC86, CCL5, CD248, CD82, CDC25B, CEP85, COL14A1, CPT1A, DLL1, DYNLT2, ECHS1, GTF2H3, HDAC6, JMJD4, KCTD3, LUC7L, MSRB1, NRBP2, NTMT1, PARP10, PIEZO1, PNMA1, PPP2R3B, PSD, PSKH1, RHOT1, SAMM50, SHISA9, SLC25A1, SMPDL3A, STARD3NL, TAF4, TMEM134, TVP23B, ZBTB4, ZNF343
Column: 41540_2019_90_MOESM4_ESM.xlsx-BRCA_GeneSets-Unnamed_144
Caption: of the data, the clusters of co-expression (subsequently referred to as modules, Supplemental Table **2**)  Supplemental Table 2

Genes (45): ATG10, ATG13, AZGP1, BCAS4, BLZF1, C2orf76, CARD6, CCDC92, CCL7, CD163L1, CD276, CDC25C, CEP128, COL15A1, CRB3, DLL4, EDC3, HDAC7, JTB, KDM5B, LYRM1, MVP, NSMAF, NUP188, PCMTD1, PLA2G15, POLE4, PRKAR1A, PSD2, PSMD7, RAC3, RCOR2, RHOT1, RLN1, SBF1, SIVA1, SLC25A17, SNX14, STYXL1, SUB1, TBC1D20, TFB1M, TMEM223, TXNDC17, ZFP3
Column: 41540_2019_90_MOESM4_ESM.xlsx-BRCA_GeneSets-Unnamed_145
Caption: of the data, the clusters of co-expression (subsequently referred to as modules, Supplemental Table **2**)  Supplemental Table 2

Genes (47): ATG13, ATP1B4, BCAT2, BMPR1A, CCDC69, CCL26, CCL8, CDC42EP1, CDC42EP5, CDC45, CDC50A, CEP152, COL21A1, CSAG2, DMRT2, EFCAB14, GNB4, HERC2, KCNK1, KHDC4, MAPK3, MISO1, NAA60, NSMCE2, ODF2, PDE6C, PLEKHG4, POMT2, PRPSAP1, PTH, RAD51C, RANBP10, RELL2, RLN1, RLN2, SELENOO, SIX1, SLC35E4, STX7, SYPL1, TBKBP1, TBL1X, TMX2, UBB, YJU2, ZNF232, ZNF541
Column: 41540_2019_90_MOESM4_ESM.xlsx-BRCA_GeneSets-Unnamed_146
Caption: of the data, the clusters of co-expression (subsequently referred to as modules, Supplemental Table **2**)  Supplemental Table 2

Genes (45): ATP1B4, ATP2A1, AZU1, BCL2, BMPR2, C3orf38, CAVIN4, CCDC124, CCDC88A, CCL11, CCNY, CDC123, CDH2, CDH3, CHAC2, CSNK1G2, DPYSL2, EFNA2, GNL3L, KCTD3, MAPK8IP3, MATCAP2, NAGPA, NUDCD1, OGFOD2, PDE7A, POLR2C, PPM1A, PSMC5, RAB3A, RBL2, RECQL5, REM1, RLN2, RNF135, SIX4, SMARCB1, STXBP5, TAF6, TCFL5, TCHH, TMEM181, TOLLIP, UBE2G1, ZNF594
Column: 41540_2019_90_MOESM4_ESM.xlsx-BRCA_GeneSets-Unnamed_147
Caption: of the data, the clusters of co-expression (subsequently referred to as modules, Supplemental Table **2**)  Supplemental Table 2

Genes (44): ARLN, ATP2A1, ATP2B2, B3GAT1, BCL6, BNIP2, CBR1, CCDC167, CCDC88B, CCL13, CCR10, CDCA2, CDH11, CDH19, CHAF1A, CIAO3, COX4I2, CSNK2B, DST, EIF4G3, GOSR2, H2AB3, HEXD, KDM5B, KIFAP3, ORMDL2, PDP1, PPIG, PPP2R5C, PSMD12, REN, RFNG, RNF135, RPL19, SF3A1, SLC35F5, SMDT1, SYNCRIP, TAX1BP1, TESK1, TMEM242, TPCN2, UFSP1, ZNF599
Column: 41540_2019_90_MOESM4_ESM.xlsx-BRCA_GeneSets-Unnamed_148
Caption: of the data, the clusters of co-expression (subsequently referred to as modules, Supplemental Table **2**)  Supplemental Table 2

Genes (40): ATP2B2, ATP4A, BCOR, BNIP3, CCDC198, CCDC88C, CCDC9B, CCL17, CD55, CDCA3, CDH13, CDIP1, CFAP96, CHAF1B, CPE, CTAG1A, DTX1, ELP6, GP6, HAUS2, HK1, KHDC4, KLHL12, MARF1, NDE1, PA2G4, PET117, PPP2R5E, PTRH2, RFWD3, RHBDF2, RHBG, RPL19, RPL23, SGSM3, SYNJ2, TGIF1, TIMM10, TPD52L1, TREH
Column: 41540_2019_90_MOESM4_ESM.xlsx-BRCA_GeneSets-Unnamed_149
Caption: of the data, the clusters of co-expression (subsequently referred to as modules, Supplemental Table **2**)  Supplemental Table 2

Genes (43): ATP4A, ATP4B, B9D1, BEX1, BORCS7, C5orf15, CCDC71L, CCL18, CCL27, CCL3L1, CD81, CDCA4, CDK6, CHCHD3, CPED1, CTAG2, DUSP6, EML3, GPATCH2L, KLHL20, MATCAP2, MAZ, NDUFAB1, PAXX, PEX2, PPP4R3A, PRMT7, PYCR1, RCOR2, RILP, RPL23, RPL23A, RPL38, SLC38A6, SNAP29, TAB2, THUMPD2, TMEM230, TMEM35B, TRAF3IP2, TRMT112, USP43, ZSWIM7
Column: 41540_2019_90_MOESM4_ESM.xlsx-BRCA_GeneSets-Unnamed_150
Caption: of the data, the clusters of co-expression (subsequently referred to as modules, Supplemental Table **2**)  Supplemental Table 2

Genes (44): ATP4B, BAG1, BHLHE40, BPGM, C5orf24, CCDC82, CCL19, CCL4, CCM2, CD99, CDCA5, CDK15, CDKL1, CHEK1, CMKLR2, CRTAC1, CUL7, EBF1, ENGASE, KIFAP3, KRTCAP2, MCRIP2, NDUFB10, OPLAH, PCBP2, PHF20L1, PSKH1, QRICH2, RELL2, RPL23A, RPS6KB1, RSPRY1, RUNDC1, SLC25A1, SLC39A9, SNRPD3, TAF4B, TIMM21, TMEM60, TOP1, TRIT1, TRPT1, VAMP2, ZZEF1
Column: 41540_2019_90_MOESM4_ESM.xlsx-BRCA_GeneSets-Unnamed_151
Caption: of the data, the clusters of co-expression (subsequently referred to as modules, Supplemental Table **2**)  Supplemental Table 2

Genes (43): ATP10B, BAIAP3, BICDL1, BRAP, C6orf62, CCDC89, CCL21, CCL5, CCND3, CD99L2, CDKN2C, CHEK2, CSGALNACT1, CUTA, EBF2, EP400, GRK4, HERPUD2, HNRNPA3, KLHL12, KRTCAP3, MECP2, NME3, OR7D2, PLEC, PRMT5, PSMD7, RAB40B, REM1, RPTOR, RUNDC1, SCRN2, SDR42E1, SLC25A17, SLIRP, SNU13, TBC1D32, TMEM120A, TMEM8B, TRIB3, TRMT11, TSKU, VASP
Column: 41540_2019_90_MOESM4_ESM.xlsx-BRCA_GeneSets-Unnamed_152
Caption: of the data, the clusters of co-expression (subsequently referred to as modules, Supplemental Table **2**)  Supplemental Table 2

Genes (38): ATP10B, ATP12A, BBOF1, BIRC7, BRCC3, C9orf72, CCDC102A, CCL22, CCL7, CCNJL, CDCA8, CDKN1C, CEACAM1, CHRNA5, CSPG4, EBF3, EPB41, HNRNPDL, HNRNPH1, KLHL20, LAMTOR2, METRN, OSGIN2, PFDN1, POLR2K, PRPF39, RANBP10, RSAD1, SCRN2, SDF2, SLC35E4, SNW1, TBP, TMEM168, TMEM98, TRPC4AP, TSSC4, VPS53
Column: 41540_2019_90_MOESM4_ESM.xlsx-BRCA_GeneSets-Unnamed_153
Caption: of the data, the clusters of co-expression (subsequently referred to as modules, Supplemental Table **2**)  Supplemental Table 2

Genes (43): ATP12A, ATXN3L, BBS1, BLOC1S4, BRDT, C10orf88, CCL23, CCL8, CCNQ, CD109, CDH24, CDKN2B, CEBPB, CHTF18, CTSG, CYTH2, ECSCR, EPS8L2, GSAP, HNRNPL, HSCB, KRTCAP2, LGALS3, NMRAL1, OTUD6B, POU5F1, PSEN1, RAC3, RBL2, RHBG, SAP30BP, SDF2, SERPINF2, SETSIP, SMARCB1, SOCS4, TBPL1, TMEM209, TMX3, TSPYL4, TTC9C, TTI1, YWHAE
Column: 41540_2019_90_MOESM4_ESM.xlsx-BRCA_GeneSets-Unnamed_154
Caption: of the data, the clusters of co-expression (subsequently referred to as modules, Supplemental Table **2**)  Supplemental Table 2

Genes (41): ATXN3L, BBS4, BLVRA, BRWD1, C11orf58, CCL11, CCL2, CCL25, CD248, CD9, CDK1, CEMIP, CIAO1, CXCL12, DAXX, EDNRB, ERMAP, HNRNPM, HSD17B7, KRTCAP3, LGALS8, METTL9, PKIG, POU5F1B, PSMB5, RAD51C, REN, RILP, RSKR, SEZ6L2, SF3B3, SMDT1, SOS2, SREBF2, TCEAL8, TMEM243, TOPORS, TTPAL, TUBA4B, TUBE1, ZBTB4
Column: 41540_2019_90_MOESM4_ESM.xlsx-BRCA_GeneSets-Unnamed_155
Caption: of the data, the clusters of co-expression (subsequently referred to as modules, Supplemental Table **2**)  Supplemental Table 2

Genes (41): AURKC, BBS5, BMP4, BRWD3, CCL13, CCL20, CCND2, CD276, CD320, CDK2, CELA1, CERCAM, CIP2A, DCAF15, DIPK2B, EFEMP1, EXOSC7, LAMTOR2, LHFPL5, METTL22, NPC1L1, OXR1, PMPCA, PSMC1, RECQL5, RFWD3, RLIG1, RSKR, SEC14L1, SHC3, SLC6A4, SLC7A6, SPATA7, SRRD, TCEAL9, TMEM248, TPGS2, TULP4, TUT1, UBXN4, ZFP3
Column: 41540_2019_90_MOESM4_ESM.xlsx-BRCA_GeneSets-Unnamed_156
Caption: of the data, the clusters of co-expression (subsequently referred to as modules, Supplemental Table **2**)  Supplemental Table 2

Genes (45): AURKC, AVP, BCAM, BMPR1B, BTBD1, C12orf43, CCL17, CCL28, CCR1, CDC34, CDC42EP5, CDK2AP1, CFH, CHI3L1, CISD2, CYGB, DDA1, DYNLT2, EFNB2, EXOSC10, GTF2H2C_2, HOOK2, ICAM4, LGALS3, METTL26, NPRL3, PABPC1, POMT1, POU5F1B, PSMC6, RFNG, SAMD14, SLC16A11, SLC1A6, SLC6A4, SLC7A6OS, SNAP29, SPTLC2, ST13, TMUB1, TRAPPC8, UBE2J1, UCKL1, USP35, ZNF232
Column: 41540_2019_90_MOESM4_ESM.xlsx-BRCA_GeneSets-Unnamed_157
Caption: of the data, the clusters of co-expression (subsequently referred to as modules, Supplemental Table **2**)  Supplemental Table 2

Genes (44): AVP, AVPR1B, BCAR3, BNIPL, BTD, CCL18, CCNA1, CCR2, CDC37, CDH2, CDK4, CFHR1, CHI3L2, CKAP2, CYP2U1, DDAH2, EGFL7, EYA3, GTF2H3, HP1BP3, IGSF9B, LGALS8, METTL27, NOPCHAP1, NSMCE1, PPP1R16A, RABGGTA, RHBDF2, RSPRY1, SFN, SLC16A11, SLC25A39, SLC29A4, SLC9A3, SNRPD3, SPTSSA, SUN2, TFB1M, TNPO3, TUSC1, UBE3D, UQCC1, UVRAG, ZNF594
Column: 41540_2019_90_MOESM4_ESM.xlsx-BRCA_GeneSets-Unnamed_158
Caption: of the data, the clusters of co-expression (subsequently referred to as modules, Supplemental Table **2**)  Supplemental Table 2

Genes (45): AVPR1B, AVPR2, BCAS1, BOD1, BTF3, C12orf57, CCL19, CCNYL1, CCR5, CDC50A, CDH11, CDH15, CDK5R1, CFL2, CKAP2L, CYP11A1, DDX41, EGFLAM, GARIN1A, HSF4, IL1A, LHFPL5, MGRN1, NTHL1, PABPC3, PORCN, PRKDC, RALGAPA1, RPL38, SCT, SDR42E1, SGSH, SLC25A39, SLC39A5, SLC9A5, SMARCE1, SNU13, SRP54, SYNGR1, TRIM54, TXNL1, UBLCP1, VAPB, VEGFB, ZNF599
Column: 41540_2019_90_MOESM4_ESM.xlsx-BRCA_GeneSets-Unnamed_159
Caption: of the data, the clusters of co-expression (subsequently referred to as modules, Supplemental Table **2**)  Supplemental Table 2

Genes (38): AVPR2, B3GALT2, BCAS4, BOD1L1, BUB3, C12orf60, CCL21, CCR6, CCSER2, CDH13, CDH26, CDKAL1, CH25H, CHODL, CKAP5, CYSLTR1, DDX49, ELK3, FAM76A, HSPBAP1, IL17RB, MICALL2, NUBP1, PARP10, PPP1R7, PRSS22, RAPGEF4, RPS6KB1, SIRT7, SLC22A16, SLC41A3, SMARCE1, STAM2, TMEM181, TRRAP, UBAP1, UFL1, YIF1A
Column: 41540_2019_90_MOESM4_ESM.xlsx-BRCA_GeneSets-Unnamed_160
Caption: of the data, the clusters of co-expression (subsequently referred to as modules, Supplemental Table **2**)  Supplemental Table 2

Genes (39): B3GALT2, B3GALT5, BCAT2, BPIFB1, BZW1, CCL22, CCR7, CD59, CDKN2A, CHRDL2, CKS1B, CYTL1, DDX56, EMCN, FAM111A, GTF2IRD2B, IDS, IFT56, IL36A, KICS2, MRTFB, NUBP2, PPP6C, PSCA, RBM23, RPTOR, SERPINF2, SETSIP, SKA2, SLC38A7, SLC43A2, SNX11, STRN3, TANGO2, TMEM242, UHRF2, USP45, YTHDF1, ZSWIM7
Column: 41540_2019_90_MOESM4_ESM.xlsx-BRCA_GeneSets-Unnamed_161
Caption: of the data, the clusters of co-expression (subsequently referred to as modules, Supplemental Table **2**)  Supplemental Table 2

Genes (43): B3GALT5, B4GALNT1, BCL2, BPIFB2, C12orf76, C1D, CCL23, CCRL2, CD82, CDK15, CDK16, CDKN2D, CHRM1, CHST6, CKS2, DCD, DEDD2, EMP1, FHIP1B, IFT172, MLEC, NUDCD3, PCMTD1, POLR1F, PRAF2, PTDSS1, RCOR1, RSAD1, SEZ6L2, SF3B3, SLC25A10, SLITRK1, SNX11, SOCS7, SREBF2, STYX, TCF20, TPD52L1, UTRN, VAPA, YWHAB, ZDHHC5, ZZEF1
Column: 41540_2019_90_MOESM4_ESM.xlsx-BRCA_GeneSets-Unnamed_162
Caption: of the data, the clusters of co-expression (subsequently referred to as modules, Supplemental Table **2**)  Supplemental Table 2

Genes (41): B4GALNT1, B4GALT6, BCL6, BRD3, C15orf40, C1GALT1C1, CCL25, CD163L1, CD1B, CDKN3, CEL, CHRM3, CHST14, CLCN5, DCLK1, DGKZ, ENDOU, FAM193B, H2AB3, IKZF4, INIP, MLST8, NUDT16L1, PDE6C, PRKAG1, PTK2, RDH11, SAP30BP, SHC3, SLC25A19, SLC7A6, SMR3A, SOCS7, SPATA2L, SRRD, TFIP11, TRAF3IP2, TYW1, VANGL1, VCP, ZBTB46
Column: 41540_2019_90_MOESM4_ESM.xlsx-BRCA_GeneSets-Unnamed_163
Caption: of the data, the clusters of co-expression (subsequently referred to as modules, Supplemental Table **2**)  Supplemental Table 2

Genes (43): B4GALT6, BAALC, BCOR, BRD3OS, CCND2, CD1C, CDC14B, CDKN1C, CDT1, CENPB, CHST15, CHST3, CLPTM1L, DDIT4L, DHDDS, ENG, GASK1A, HAUS2, IL17RE, INO80D, LPGAT1, MMP17, MTNAP1, NUPR1, PDE7A, PRR13, PTP4A3, RIOX1, SLC1A6, SLC26A11, SLC7A6OS, SNX8, SP2, SPATA33, ST13, TCEANC, THAP7, TRIT1, UGT2B4, VPS4B, VTA1, ZCCHC3, ZNF511
Column: 41540_2019_90_MOESM4_ESM.xlsx-BRCA_GeneSets-Unnamed_164
Caption: of the data, the clusters of co-expression (subsequently referred to as modules, Supplemental Table **2**)  Supplemental Table 2

Genes (40): BAALC, BAGE, BDH2, BRD8, C1orf52, CCR1, CD1E, CDC42EP1, CDKN2B, CEBPG, CHST9, CHSY3, CLSPN, DEFB124, DHPS, ENPEP, INAFM1, LYPLAL1, MPG, ORAI3, PDP1, PSMB7, PUF60, RPGR, SEC14L1, SLC27A3, SLC29A4, SLC9A3, SNX22, SP2, SRCIN1, SUN2, TASOR, TECPR2, THOC5, TRMT11, WDR7, WTAP, ZFP64, ZNF556
Column: 41540_2019_90_MOESM4_ESM.xlsx-BRCA_GeneSets-Unnamed_165
Caption: of the data, the clusters of co-expression (subsequently referred to as modules, Supplemental Table **2**)  Supplemental Table 2

Genes (42): BAGE, BARX2, BEX1, BTG2, C1orf174, CAB39, CCR2, CD2, CDCA7, CEBPZ, CEMIP, CGB8, CHSY1, CILP, CNOT9, DES, DHX34, ENPP2, INPP5A, IREB2, LYSMD1, MRPL28, P3H4, PET117, PSMD5, PYCR3, RPS6KA5, SLC35B1, SLC39A5, SLC9A5, SPANXA2, SPIRE2, SRCIN1, SSH2, SYNGR1, TIMM9, TMEM184B, VAMP8, WDR70, ZBTB24, ZNF133, ZNHIT2
Column: 41540_2019_90_MOESM4_ESM.xlsx-BRCA_GeneSets-Unnamed_166
Caption: of the data, the clusters of co-expression (subsequently referred to as modules, Supplemental Table **2**)  Supplemental Table 2

Genes (43): BARX2, BCAN, BHLHE40, BTRC, CACUL1, CCR5, CD3D, CDH3, CELF4, CERCAM, CGREF1, CIB2, CILP2, COMMD2, DGAT2, DMAC2, EPAS1, FANCM, HERPUD2, INPP5B, LPGAT1, MANSC1, MRPS34, PAGR1, PEX2, PSMD9, RAB2A, RMC1, RRN3, SFN, SLC22A16, SLC38A10, SLC41A3, SPANXC, SRGAP1, SSH2, STARD3, TINF2, TSLIG2, TSPYL4, VKORC1L1, ZNF217, ZNF292
Column: 41540_2019_90_MOESM4_ESM.xlsx-BRCA_GeneSets-Unnamed_167
Caption: of the data, the clusters of co-expression (subsequently referred to as modules, Supplemental Table **2**)  Supplemental Table 2

Genes (42): BCAN, BICDL1, C1orf21, C2orf69, CCR6, CD3E, CDH19, CFH, CHAC1, CITED4, CKAP4, COQ2, DLK1, DMPK, EPS8, FBXL12, HNRNPH1, INSR, JMJD1C, LYPLAL1, MAPKAPK2, MSRB1, PALB2, PHF20L1, PTGES2, RAD21, RTRAF, SGSH, SLC38A7, SLC43A2, SMARCD2, SPATA24, STARD3, STAT3, TAF1C, TANGO2, TNRC6B, TUBE1, VPS18, ZBTB5, ZNF337, ZUP1
Column: 41540_2019_90_MOESM4_ESM.xlsx-BRCA_GeneSets-Unnamed_168
Caption: of the data, the clusters of co-expression (subsequently referred to as modules, Supplemental Table **2**)  Supplemental Table 2

Genes (42): BCL2L14, BIRC7, C1orf56, C2orf76, CAMLG, CCR7, CD3G, CDIP1, CENPA, CFHR1, CHCHD4, CLCA4, CLDN1, COX7B, DLL1, DMWD, ERG, FHIT, HNRNPU, IQCN, KANSL1L, LYSMD1, MCL1, MVP, PAM16, PLEC, PTGR1, SEL1L, SIRT7, SLITRK1, SMG8, SPRR1A, STAT3, STAT5A, TCF20, TCF25, TMED10, TOB2, TULP4, VPS50, ZCCHC2, ZNF341
Column: 41540_2019_90_MOESM4_ESM.xlsx-BRCA_GeneSets-Unnamed_169
Caption: of the data, the clusters of co-expression (subsequently referred to as modules, Supplemental Table **2**)  Supplemental Table 2

Genes (44): BCL2L14, BCO1, BLOC1S4, C1orf115, CAND1, CCRL2, CD4, CDC50B, CDK6, CENPE, CFL2, CHCHD6, CLCN4, CLEC11A, CPSF3, DLL4, DNAAF5, ESAM, FITM1, HSCB, ITIH4, KATNBL1, MANSC1, METTL13, MISO1, NAA60, PARN, PLEKHF2, PTPA, RAX, SETD3, SKA2, SMIM5, SMR3A, SPATA2L, SSC4D, STAT5A, STAT5B, TFIP11, TOM1, UBE2J1, XPOT, ZCCHC7, ZNF343
Column: 41540_2019_90_MOESM4_ESM.xlsx-BRCA_GeneSets-Unnamed_170
Caption: of the data, the clusters of co-expression (subsequently referred to as modules, Supplemental Table **2**)  Supplemental Table 2

Genes (40): BCO1, BCORL1, BLVRA, C3orf38, CANX, CD1B, CD5, CDKL1, CENPF, CFAP276, CH25H, CLDN8, CLIC4, CRYBB2, DMRT2, DNAJB1, F2R, HSD17B7, KCNH6, LYSET, MAPKAPK2, METTL18, NAGPA, PCDH1, POLR2K, PTPN3, RB1CC1, SHISA9, SLC25A10, SMPD3, SNX8, SPATA33, STAT5B, SUN3, SUPT6H, TERF2, THAP7, TOMM22, UBE3D, ZDHHC21
Column: 41540_2019_90_MOESM4_ESM.xlsx-BRCA_GeneSets-Unnamed_171
Caption: of the data, the clusters of co-expression (subsequently referred to as modules, Supplemental Table **2**)  Supplemental Table 2

Genes (39): ARLN, BCORL1, BDNF, BMP4, C1orf210, CAPN7, CD1C, CD6, CDKN2C, CENPH, CIAO3, CIC, CLDN14, CLIP2, DNAJB2, DNASE1L3, F3, FNBP4, ITSN2, MCL1, MFSD6L, PDPK1, POU5F1, PTPN9, RBM12B, SIVA1, SLC25A19, SMURF2, SNX22, SUPT6H, SUZ12, SVOP, TERF2IP, THOC5, TMEM260, TOP3B, UBLCP1, ZC3HC1, ZNF541
Column: 41540_2019_90_MOESM4_ESM.xlsx-BRCA_GeneSets-Unnamed_172
Caption: of the data, the clusters of co-expression (subsequently referred to as modules, Supplemental Table **2**)  Supplemental Table 2

Genes (40): BDNF, BEST2, BMPR1B, C1orf226, CAPRIN1, CD1E, CD7, CEACAM1, CENPI, CFAP96, CHST6, CIZ1, CLDN23, CLIP3, CSTF2, DNASE1L1, DNASE2B, F8, FRS3, ICAM4, JADE2, KDM5A, METTL13, MGST3, NDE1, POU5F1B, PTPRS, RHPN1, SIX1, SLC26A11, SNF8, SPANXA2, SPIRE2, SUZ12, SYP, TMEM184B, TOGARAM1, TRABD, UFL1, ZDHHC4
Column: 41540_2019_90_MOESM4_ESM.xlsx-BRCA_GeneSets-Unnamed_173
Caption: of the data, the clusters of co-expression (subsequently referred to as modules, Supplemental Table **2**)  Supplemental Table 2

Genes (38): BEST1, BHMT, BNIPL, C2CD5, C5orf15, CAPZA1, CD2, CD8A, CEBPB, CHST14, CLASP1, CLEC2L, CLMP, CPAP, CSTF3, DNASE2, DOCK11, FABP4, FRYL, IGSF9B, JAG2, METTL18, MIA3, NDUFAB1, PERM1, PXMP2, SIX4, SLC27A3, SPANXC, SRGAP1, SYNRG, SYT2, TINCR, TOX4, TRIOBP, USP45, ZMYM6, ZNF519
Column: 41540_2019_90_MOESM4_ESM.xlsx-BRCA_GeneSets-Unnamed_174
Caption: of the data, the clusters of co-expression (subsequently referred to as modules, Supplemental Table **2**)  Supplemental Table 2

Genes (42): BEST2, BMP3, BOD1, C2orf15, C5orf24, CAPZA2, CD3D, CD8B, CENPK, CHST15, CLCN2, CLEC4F, CMTM3, CTDP1, DNM2, DPYD, FAM13C, FSHB, IL1A, KHNYN, MACF1, MEAK7, MFSD6L, NDUFB10, PGP, POU5F1B, PYM1, RIDA, SLC24A1, SLC35B1, SPAG9, SPATA24, SYNRG, TADA2A, TAF1C, TCF15, TNRC6B, TRAPPC6B, TRMT2A, UTRN, ZNF277, ZNF658
Column: 41540_2019_90_MOESM4_ESM.xlsx-BRCA_GeneSets-Unnamed_175
Caption: of the data, the clusters of co-expression (subsequently referred to as modules, Supplemental Table **2**)  Supplemental Table 2

Genes (39): BHMT, BMP5, BOD1L1, C6orf62, CD14, CD3E, CELA1, CENPL, CHSY3, CLEC18C, CLIC3, CNIH3, CTNNAL1, DELE1, DENND11, DNPH1, DPYSL2, FAM43A, GABBR1, IL17RB, MGST3, NME3, PHKG2, PPP1R16A, RIPK2, SLC25A45, SLC38A10, SPATA20, SPRR1A, TADA2A, TCAP, TCF25, TMC7, TOB2, TRIP11, TRMU, VANGL1, ZNF282, ZNF684
Column: 41540_2019_90_MOESM4_ESM.xlsx-BRCA_GeneSets-Unnamed_176
Caption: of the data, the clusters of co-expression (subsequently referred to as modules, Supplemental Table **2**)  Supplemental Table 2

Genes (37): BMP3, BMP7, BPIFB1, C2orf72, CARMIL1, CD19, CD3G, CENPM, CFAP47, CILP, CLIC1, CLIP4, CNN1, CTPS1, DOC2B, DST, FAM43B, GABRD, IL36A, KLC1, MIA3, PIGQ, PPT1, RABEPK, RMDN1, SLC35F5, SMARCD2, SPOP, SRL, TCAP, TCP11L2, TMEM170A, TOM1, TSPO, TTC5, VTA1, ZNF394
Column: 41540_2019_90_MOESM4_ESM.xlsx-BRCA_GeneSets-Unnamed_177
Caption: of the data, the clusters of co-expression (subsequently referred to as modules, Supplemental Table **2**)  Supplemental Table 2

Genes (36): BMP5, BMP8B, BPIFB2, C2orf81, C9orf72, CARNMT1, CD22, CD4, CHI3L1, CILP2, CLP1, CLU, CNN2, CTSV, DOHH, DTX1, GARNL3, KMT2A, MOCS3, NMRAL1, PMM2, PRKDC, RABL6, RNF19A, SMG8, SRP68, SSC4D, TCP11L2, TERF2, THRA, TMEM208, TOMM22, TST, TTC8, WTAP, ZNF655
Column: 41540_2019_90_MOESM4_ESM.xlsx-BRCA_GeneSets-Unnamed_178
Caption: of the data, the clusters of co-expression (subsequently referred to as modules, Supplemental Table **2**)  Supplemental Table 2

Genes (39): BMP10, BMP7, BRD3, C3orf18, C9orf85, CD27, CD5, CENPQ, CHI3L2, CKAP4, CLPP, CMTM7, CNN3, CUL1, DOT1L, DUSP6, FAM110D, GATB, GOLM2, INIP, MPC2, POLL, PRSS22, RBM18, RNF139, SLC38A6, SMIM5, SRSF1, SSC5D, TERF2IP, TFR2, THRA, TLCD1, TOP3B, TRADD, TTC38, UBR7, ZBTB2, ZNF777
Column: 41540_2019_90_MOESM4_ESM.xlsx-BRCA_GeneSets-Unnamed_179
Caption: of the data, the clusters of co-expression (subsequently referred to as modules, Supplemental Table **2**)  Supplemental Table 2

Genes (37): BMP15, BMP8B, BRD3OS, C10orf88, C3orf52, CASP3, CD28, CD6, CENPU, CLDN1, CLPTM1, CNGA1, CNRIP1, DTNBP1, EBF1, FAM124A, INO80D, KMT5B, MPZL1, NPC1L1, POLM, PSCA, REXO4, RPL7, SLC39A9, SMPD3, STEEP1, SUN3, TLCD1, TMCO6, TMEM63B, TRABD, TRAPPC2L, TTLL1, USP9X, ZBTB24, ZNHIT1
Column: 41540_2019_90_MOESM4_ESM.xlsx-BRCA_GeneSets-Unnamed_180
Caption: of the data, the clusters of co-expression (subsequently referred to as modules, Supplemental Table **2**)  Supplemental Table 2

Genes (39): BMP10, BNC1, BRD8, C11orf58, C4B_2, CASP6, CD33, CD7, CENPV, CHODL, CLEC11A, CLTB, CNKSR3, CNTN1, DARS2, DUS3L, EBF2, FAM124B, GBE1, KLHDC10, KPNA6, MOCS3, MR1, POLN, PTDSS1, RNF10, RPL8, SLIRP, SMURF2, SRSF7, SVOP, THOC2, TMCO6, TMEM97, TRIOBP, TTLL12, VCPKMT, ZNF292, ZP3
Column: 41540_2019_90_MOESM4_ESM.xlsx-BRCA_GeneSets-Unnamed_181
Caption: of the data, the clusters of co-expression (subsequently referred to as modules, Supplemental Table **2**)  Supplemental Table 2

Genes (41): BMP15, BPIFA1, BTG2, C5, CASP7, CD37, CD8A, CENPW, CHRDL2, CLIC4, CLUH, CNTLN, CNTN3, DBF4, DUSP8, EBF3, FAM162B, GCNA, IPO9, KLHL11, KRABD4, MPC2, MRPL9, NPRL3, POLR3K, PTK2, RLIG1, RNF20, RPL30, SNF8, SNW1, STRADA, SYP, TINCR, TMEM121B, TMEM97, TRMT2A, TUBGCP6, VIPAS39, ZSCAN21, ZUP1
Column: 41540_2019_90_MOESM4_ESM.xlsx-BRCA_GeneSets-Unnamed_182
Caption: of the data, the clusters of co-expression (subsequently referred to as modules, Supplemental Table **2**)  Supplemental Table 2

Genes (37): BNC1, BPIFB4, BTRC, C12orf43, C5AR2, CAST, CD38, CD8B, CEP55, CHRM1, CLIP2, CMC4, CNTN4, DBF4B, DVL3, ECSCR, FAT4, GDPD5, KLHL24, LAMB2, MEAK7, MPZL1, MRPL24, NSMCE1, PPP4C, PTP4A3, RNF41, RPL37A, SOCS4, STXBP4, SYT2, TMEM101, TMEM198, TRMU, TRPV4, TUG1, VTI1B
Column: 41540_2019_90_MOESM4_ESM.xlsx-BRCA_GeneSets-Unnamed_183
Caption: of the data, the clusters of co-expression (subsequently referred to as modules, Supplemental Table **2**)  Supplemental Table 2

Genes (41): BPIFA1, BPY2, C1orf21, C5orf63, CBARP, CD14, CD40, CEP78, CHRM3, CLIP3, CNKSR1, CNTNAP3B, COL1A1, DBI, DXO, EDNRB, FAXDC2, GFM1, IREB2, KLHL28, LENG8, MR1, MRPL55, NOPCHAP1, NTHL1, PRR14, PUF60, RPA3, RRM2B, SOS2, SPAG9, SUMO2, TCF15, TMC7, TMEM101, TMEM102, TMIGD2, TSPO, TXN2, TXNL4B, WDR20
Column: 41540_2019_90_MOESM4_ESM.xlsx-BRCA_GeneSets-Unnamed_184
Caption: of the data, the clusters of co-expression (subsequently referred to as modules, Supplemental Table **2**)  Supplemental Table 2

Genes (35): BPIFB4, C12orf57, C1orf56, C6orf141, CCAR1, CD19, CD40LG, CEP85, CHST3, CLMP, CNOT3, COL1A2, COL9A3, DBR1, DYRK1B, EFEMP1, FCER1A, GGT7, KMT2C, MRPL9, MRPS14, NUBP1, PRR22, PYCR3, RPL26L1, RRS1, SPATA20, SPATA7, TMEM102, TMEM129, TMEM170A, TST, TXNRD2, USP10, WDR25
Column: 41540_2019_90_MOESM4_ESM.xlsx-BRCA_GeneSets-Unnamed_185
Caption: of the data, the clusters of co-expression (subsequently referred to as modules, Supplemental Table **2**)  Supplemental Table 2

Genes (39): BPY2, BRINP2, C12orf60, C1orf115, C8orf34, CCDC6, CD22, CD47, CEP128, CHST9, CMTM3, CNOT11, COL13A1, COL2A1, DCAF4, EBP, EFNB2, FGD5, GIGYF1, JMJD1C, KMT2E, MRPL24, MRPS21, NUBP2, PRSS8, RAB2A, RPS27L, SCRIB, SPOP, SPTLC2, SUMO4, TMEM129, TMEM208, TMEM8B, TMUB2, TTC38, UBE2L3, UTP4, YY1
Column: 41540_2019_90_MOESM4_ESM.xlsx-BRCA_GeneSets-Unnamed_186
Caption: of the data, the clusters of co-expression (subsequently referred to as modules, Supplemental Table **2**)  Supplemental Table 2

Genes (36): BRS3, CCDC32, CD27, CD48, CEP152, CFAP276, CHSY1, CNIH3, CNPPD1, COL23A1, COL3A1, DCLRE1B, EGFL7, FGF7, KANSL1L, KICS2, KRABD2, MRPL55, MSTO1, NUDCD3, PSPN, RAD21, S1PR3, SCAI, SHARPIN, SPTSSA, SRP68, SUPT4H1, TMUB2, TNFAIP1, TRADD, TSFM, TTLL1, UFD1, VAC14, ZBTB1
Column: 41540_2019_90_MOESM4_ESM.xlsx-BRCA_GeneSets-Unnamed_187
Caption: of the data, the clusters of co-expression (subsequently referred to as modules, Supplemental Table **2**)  Supplemental Table 2

Genes (36): BSN, C12orf76, C1orf210, C9orf50, CCDC59, CD28, CD52, CHAC2, CIB2, CNN1, CNPY3, COL27A1, COL5A1, DDC, ECH1, EGFLAM, ENTR1, GNB1, KATNBL1, L1TD1, MRPS14, NUDT16L1, PYROXD2, SIMC1, SRP54, SRSF1, TACO1, TFR2, TNFAIP1, TNNC1, TRAPPC2L, TSPAN10, TTLL12, UQCR10, VPS4A, ZBTB21
Column: 41540_2019_90_MOESM4_ESM.xlsx-BRCA_GeneSets-Unnamed_188
Caption: of the data, the clusters of co-expression (subsequently referred to as modules, Supplemental Table **2**)  Supplemental Table 2

Genes (36): BRINP2, BTG4, C15orf40, C1orf226, CCDC91, CD33, CD53, CHAF1A, CITED4, CNN2, COL5A2, COLGALT1, DDIAS, ECSIT, EID3, FHL1, GOLGA3, KCNH6, LMBR1L, MRPS21, MTR, NUPR1, POU2AF3, RAB11FIP3, RAX, SLC25A32, STAM2, TBC1D16, TMEM63B, TNNC1, TNNI1, TUBGCP6, TYRO3, VPS9D1, XPNPEP3, ZBTB25
Column: 41540_2019_90_MOESM4_ESM.xlsx-BRCA_GeneSets-Unnamed_189
Caption: of the data, the clusters of co-expression (subsequently referred to as modules, Supplemental Table **2**)  Supplemental Table 2

Genes (36): BRS3, BTN1A1, C2CD5, CCDC110, CD37, CD68, CHAF1B, CLCA2, CNN3, COL5A3, COLEC11, COPE, DDIT3, EEFSEC, ELK3, FHL5, GOLGA4, MSTO1, MTNAP1, MTX1, OGFR, RAB26, RB1CC1, SERINC2, SHOC1, SLC39A4, SRSF7, STRN3, TBCD, TNNI1, TP53I13, TUG1, UBE2U, VPS35, XRCC6, ZC2HC1C
Column: 41540_2019_90_MOESM4_ESM.xlsx-BRCA_GeneSets-Unnamed_190
Caption: of the data, the clusters of co-expression (subsequently referred to as modules, Supplemental Table **2**)  Supplemental Table 2

Genes (33): BSN, C2orf15, CCDC112, CD38, CD69, CHCHD3, CLCA4, CNRIP1, COL6A1, COLGALT2, COPG1, EMCN, FILIP1, GOLGA6L9, KDM5A, NAXE, ORAI3, PIERCE1, RAB34, RBM12B, SFTA2, SLC45A4, STRADA, STYX, TBX1, TMEM121B, TP53I13, TRAF4, TRPV4, TXN2, WDR59, XYLB, ZC3H14
Column: 41540_2019_90_MOESM4_ESM.xlsx-BRCA_GeneSets-Unnamed_191
Caption: of the data, the clusters of co-expression (subsequently referred to as modules, Supplemental Table **2**)  Supplemental Table 2

Genes (34): BTG4, BTNL2, CAB39, CCDC121, CD40, CD70, CFAP95, CHEK1, CLCN4, CNTN1, COL6A2, COPS7A, CORO1C, DDX1, EID2, EMP1, FLT1, MTR, NCSTN, P3H4, RBMY1D, SHROOM1, SLC52A2, STXBP4, TEN1, TMEM198, TRAF4, TRIM7, TXNL4B, TXNRD2, UNC13A, WWP2, YPEL1, ZCWPW2
Column: 41540_2019_90_MOESM4_ESM.xlsx-BRCA_GeneSets-Unnamed_192
Caption: of the data, the clusters of co-expression (subsequently referred to as modules, Supplemental Table **2**)  Supplemental Table 2

Genes (39): BTN1A1, BTNL3, C2orf72, C9orf152, CACUL1, CCDC126, CD40LG, CD72, CHEK2, CLDN8, CNTN3, COL6A3, COQ8B, CP, EIF2AK1, ENDOU, FLT4, GOLGA8B, LOC730098, MACF1, MTX1, NDUFS2, PAEP, RAG2, RHPN1, SIL1, SMAGP, SUMO2, TBC1D8B, TEPSIN, TMIGD2, TRIM7, TUBG1, UBE2L3, USP10, VGF, ZBED4, ZBTB39, ZFYVE21
Column: 41540_2019_90_MOESM4_ESM.xlsx-BRCA_GeneSets-Unnamed_193
Caption: of the data, the clusters of co-expression (subsequently referred to as modules, Supplemental Table **2**)  Supplemental Table 2

Genes (30): ARMH3, BTNL8, C2orf81, CD47, CD74, CHFR, CLDN11, CNTN4, COL6A6, CPAMD8, DDX39A, DENND11, EIF2B5, ENG, FOXS1, NAXE, NECTIN4, PAGR1, RGS11, SLC2A8, TCEANC, TEX2, TUBG1, TUBG2, UFD1, UTP4, VRTN, ZC3H18, ZDHHC8, ZNF326
Column: 41540_2019_90_MOESM4_ESM.xlsx-BRCA_GeneSets-Unnamed_194
Caption: of the data, the clusters of co-expression (subsequently referred to as modules, Supplemental Table **2**)  Supplemental Table 2

Genes (35): BTNL2, C1QL1, C2orf92, CAMLG, CCDC174, CD48, CD79B, CHRNA5, CLDN14, COL1A1, COL7A1, COX6B1, CPNE2, DDX51, EIF3B, ENPEP, FREM1, NCSTN, NEK7, PALB2, RHBDF1, RIDA, SLC6A18, SPMIP5, SUMO4, TECPR2, TEX14, TUBG2, UBTF, UQCR10, VAC14, WFDC5, ZCCHC14, ZMAT5, ZNF410
Column: 41540_2019_90_MOESM4_ESM.xlsx-BRCA_GeneSets-Unnamed_195
Caption: of the data, the clusters of co-expression (subsequently referred to as modules, Supplemental Table **2**)  Supplemental Table 2

Genes (36): BTNL3, C10orf143, C3orf18, CAND1, CCNDBP1, CD52, CD80, CHTF18, CLDN19, COL1A2, COL8A1, CPT1A, CRABP1, DDX55, EIF4G1, ENPP2, FRZB, GOLGA8G, NDUFS2, NENF, PAM16, RHOT2, RIPK2, SLC13A2, SUPT4H1, TEDC1, TLK2, TSFM, UBTF, UNC119, VPS4A, WNT7B, XPNPEP3, ZDHHC7, ZNF460, ZNF74
Column: 41540_2019_90_MOESM4_ESM.xlsx-BRCA_GeneSets-Unnamed_196
Caption: of the data, the clusters of co-expression (subsequently referred to as modules, Supplemental Table **2**)  Supplemental Table 2

Paper: PMC6459838 (part 4 of 35)
